Paper: PMC12136844 (part 2 of 2)
Source: Rummagene, which extracts columns of genes from supplementary tables. Genes are given as human symbols even where the study used another organism, and not in the table's order.

Column: mmc11.xlsx-Fig_5A-ensembl_ID
Genes (1179): SLCO4A1 DUSP9 HIP1R MAPK11 NFIB HES4 GAA B4GALNT1 BMP8A SHOX2 AHSA1 ACSS1 CALB1 LGALS3 EPO TMEM132B AIM2 ASTN2 TP53I11 SDHAF4 DDIT3 NECAP2 ELFN1 TEX261 PTPRN EBF3 TMEM59L RNF152 ASMTL LRRC4 SEMA3C DHRS3 OLFML3 SMPX DKKL1 PHYHIPL PAPPA NKX6-1 PRRX1 PRDM13 VAMP8 CDK18 POLR1G PRKG1 CUL9 JPH3 APLN STX3 POLR1B ANKRD37 SEMA3F TMEM121 ARFIP2 SPON1 ZNF883 SYTL5 SOX8 CLRN1 COX6B2 GNAO1 RAMP1 CACNA1I ARHGDIG TMTC2 TESK2 SLC8A1 SLC25A27 SCN2A GJB7 BCLAF1 CDH20 POU3F3 AMOT HNRNPM EFHD1 FOXJ1 LITAF POU3F4 UQCC5 SRSF6 PRMT8 HRC DKK1 BCKDHA CTHRC1 EEF1A2 NRXN3 CBR1 SLC38A5 SPPL2A SEC11C GBX1 ATP1B2 UBTF PAPLN OLIG2 IDI2 WNT5B PLAAT4 MEGF10 DLEU7 ZIC2 MYBPC1 THBS2 BBOX1 ATP1A3 BEX5 GRK3 ZDHHC15 KDM4B BCAS4 GSX1 SPOCK3 BHLHE22 MTSS1 KHDRBS3 MAFB FAIM ITPA TMEM132C PGBD5 FEZF2 KCNH8 PYCR1 EDA MSRA ADD2 EYA4 TRPV3 PHLDA3 ADAP1 IGDCC3 ASCL2 SHC3 KRT8 TRMT10C S100A11 SLC34A2 WNT5A STING1 HS6ST2 BIRC7 TRIL UTP14A SYT1 GRIN2D GNAL CTTNBP2 ITGB4 RBM11 SFPQ ST6GAL2 CCNA1 SP8 PIH1D1 PRR22 UAP1L1 DBP GDF10 MYO1D RIPOR2 BNIP3 PLEKHA2 CELF5 MEIS3 WWTR1 MCAM ST18 FZD2 SNCG GOSR2 RRP15 PLEKHA4 ZNF385B CASKIN1 TPD52L1 GLMP LRRC17 ARID5A COMMD5 DBX2 TRABD2B PCOLCE LRRTM1 GP1BB RGMA CAMKK1 RAB26 S1PR1 TMEM35B PCDH7 IFITM3 TSPAN13 PRSS23 SALL4 SOX3 PAX7 IQSEC2 DAAM1 NSG1 ZMPSTE24 ARHGAP15 WLS IFI44 CDKN2D NEUROG2 NTM RPF2 GFRA1 SORCS3 TRMT6 STK32C P4HA1 PLA2G4A MAST1 ZFR2 KNDC1 ADCY7 TOX2 MROH1 TGFBI HRH3 FAM32A ZNHIT2 AK4 KREMEN2 CPLX2 SLC25A43 SLC2A1 C19orf81 RNF135 LLPH PLP2 PLEKHH1 TFB2M ZDHHC22 PMEL MAGEB2 GDF15 SOX4 EFNA2 GRIK5 GNG11 SAT1 TMCO1 GATA5 ADSS1 KCNF1 SRRM4 FCGRT GTF3C6 LIN7A FN3K TNC CACNG7 UGGT1 FGFR4 WDR73 HSPG2 CHAC1 KATNAL2 ZBTB16 SPOCK1 SOX13 PAPSS2 PACS1 HEPH TWIST1 PCBP4 RARS1 IL13RA2 TAF13 DACT3 PMM2 KIF21B TENT5B MAOA ENY2 LANCL2 FZD6 MET OCIAD2 AGRN HERC3 LRATD1 FUS DLGAP1 CDKN2C PON2 PAX6 PRDM8 CCDC80 EXOSC3 PWWP2B URM1 BAG2 DYM NELL1 HSPA8 OTX2 PRPH P3H2 ZNF485 PCSK9 ZNF536 STC1 CRACR2B WNT7B PHYH TOR1AIP2 NALF1 FAM13B HOXA4 GNG2 SYT7 NTF3 H1-4 DES ICAM1 PDPN VSX1 JAG2 HAPLN3 MNMIP1 RELN CELF4 MYL4 A2M C8orf88 CYP39A1 FBN3 JCAD MMP17 IL1R1 ATP8B3 TLCD1 GADD45B TCERG1L HELZ2 LHX2 ANO5 FAM181B CHST2 SYT9 EGFL7 SPRN CILP2 GAD1 PLXND1 NR3C1 PAK5 IFT140 GALNT10 CHRD ETV5 CACNA1H RPL22L1 THSD7B CRABP1 PCDH17 AXIN2 SAMD10 RAMAC BCL11A NALF2 SST CREB3L4 KMT5C SULT1C2 BCAS3 EBNA1BP2 MANBA LTBP4 EMILIN1 TRMT9B SP9 EFEMP2 TMEM132E FBLN1 PUM3 DECR1 HACD4 MARVELD1 MYL1 PRICKLE1 IRX1 COL9A1 ETS1 BAALC PLAT SERPINB9 DIAPH2 HHIP TRMT13 ZBTB46 FAS SLC38A12 DENND1C PTRH2 CCDC169 GAB2 FGF9 FUT9 GDAP1L1 SHISA6 SYT4 SCN3B MYL11 SLC44A2 ARHGAP45 NGEF LHX4 VEPH1 PEG10 CHCHD2 MFAP4 FOXG1 GRB14 DUSP15 PARM1 HRH1 NT5DC2 TRAPPC6A SLCO3A1 ADARB2 SLC25A53 KIF17 TGFBR3 IKZF1 HSPH1 F11R CPNE7 PPFIA4 SPAG6 CARTPT HBQ1 GIPR IGLON5 MRPS21 LYPD1 FZD7 WNK2 MYCL NOP16 CSF1 FRZB LSAMP PRODH DCX SHC1 CCDC152 LTV1 NAV3 MMRN1 S100A10 IFITM1 CLDN5 PIK3IP1 KRT19 TMEM176A NFATC1 PRTG NGFR MYOG HOMER3 GALNT3 SUPT4H1 SEL1L3 MTTP NRG3 ARHGAP8 DTX4 TMEM45A TP53I3 ROR1 LIPG ADRA2A TSHZ2 FAM163B RHBDF1 PHF10 PDK1 EFNA3 DMRTA1 FBXO2 PIEZO2 CERS4 SHISA3 NKX3-2 CD24 NUAK1 RELL2 BRPF3 TRABD2A SALL1 METTL24 TNS2 CCM2L ATCAY DPYSL4 CRYBA4 CADM3 SKAP2 MBNL3 DBX1 DLGAP3 VEGFA METAP1D FGGY CDC6 HOXB4 H2BC12 TNNI3 PSME3 TLCD3B TAGLN LYPLA2 RIMS3 KCNAB2 DOCK6 SULT4A1 ARRDC3 NCBP2 ZNF544 IER2 CPLX1 LTBP1 MED31 TMEM54 RAB3C SYNGR3 SLC7A3 CEP15 TPPP RAB3A BCL2L11 PPDPF VPS37D GBE1 E2F4 CCDC61 NATD1 C1QBP FXYD7 ETF1 HS3ST3B1 ZNF717 CALCB DLL4 PRSS35 RAB38 NEFL DTX1 SLC1A3 LIMK1 CD55 FAM131B SLC16A3 PCSK2 PIPOX MYCN ZNF385D ACKR3 CFI GPR176 TFAP2A SOCS2 FGFBP3 TOM1L1 KLF9 TRIM48 FAM219A SLC7A2 CFAP91 CDK2AP1 ANXA2 IRX5 AVEN DNAJC6 KDM3A SYT10 SLC16A10 ALDOC H1-10 DCT TOMM5 ALPK2 CD44 CPAMD8 NDNF KITLG ZNRF3 PROM1 FBXL16 WNT2B FOXN4 NUDT10 CLMB MAP7 ISLR2 PALM ART5 TEAD3 PNCK PDLIM3 FTSJ3 MAT2A ARRDC4 UQCRHL VSTM2A PPM1J KIAA1549L KHDRBS2 ST3GAL1 CLU NFIA PDE4C INSR NETO1 SFT2D1 RASD1 RNF157 CASTOR1 HPS1 PRRT4 PTF1A AMD1 NOL6 KCNA6 ZIC1 DPM2 TFAP2C VMA12 GFRA2 ACBD4 KLHL13 TAB2 LRRC10B GABRG3 POPDC1 AMH TNNT2 RTN4RL2 POU3F2 ENO2 MAK16 COG8 PITPNM1 AKR1C1 IGSF9B RGS5 SEMA6B SLIRP DRD2 VWCE OSMR LRIG3 ICA1 ACTA2 UQCRH NIP7 MT1G FOXB1 IKBKE ASIC4 TNNC2 TAC1 PANX2 DNAI1 NEDD4L LEMD1 FAM162A ANXA1 PGBD2 FEN1 UPP1 AP1M2 HES1 SIX1 TSC22D3 ARK2C EXOSC4 MYBL1 TRNP1 VWA1 RIPK1 TH LHX5 KRT18 DPYSL2 RTL1 LMAN1 IRF8 ZCCHC24 MMP15 SHQ1 MTG1 ADM5 BARX1 ALDH1A2 COBL ATP13A1 IGFBP7 FOXR2 ZNF45 FGF10 SHISA7 CDON G0S2 PIEZO1 NAP1L2 FRRS1L PLCD1 EVA1A CXXC4 FUCA2 BCAN TPRA1 CAVIN1 CEMP1 NCOA5 NR6A1 RNF43 TUBB4A HDAC5 STOX2 NRG1 NSG2 PPP1R17 UTP20 GRIA3 TRIM71 TET1 P4HA2 KLHL29 APOL4 BRINP3 CAV1 ADAMTSL4 GTF2A1L PROX1 LRIG1 PELI2 LPAR1 DPP7 RIMKLA ZNF229 ZNF551 ZNF239 ZIC3 KCNJ6 LRTM1 NOTCH1 FOXS1 CCN2 PRTFDC1 TIMM10B SDHD PHACTR1 PDCD4 PDE10A SCRN2 GLIPR1 DYNLT3 MUSTN1 PHACTR3 TAFA5 SLC30A6 LMO1 GRIK3 PCDHB5 HPCA TMEM130 GBX2 OSBPL11 ALG8 CBFA2T3 NRXN1 CLIP3 ASNS PTCH1 PLP1 IER5L CHCHD6 TMEM35A CMTM7 KIF26A PHOX2B PHYHIP RENBP GPD2 KCNB2 LOXL3 NUP62CL ICAM5 ZNF44 TRIM25 FZD9 BTG1 PCDH19 SLC27A2 AQP3 WIPF3 NT5M SATB1 MATN2 LDAF1 PLCD4 NOG FRMD4B CD82 TRIP13 TLX3 DAB1 SHF PPFIA3 RIMBP2 MEPCE DNER SH2D3C ANKRD6 RGS7 PLPPR3 SPNS2 STC2 UQCRQ PDSS1 PDCD2 TXNIP IGFBP5 OR51E2 RBM3 GPSM1 DMAC1 TXNDC17 ANG NKX6-2 TMEM176B SP5 MFSD1 DACT2 RRP36 FOXD1 NTRK2 PFKFB4 TMEM51 S100B SMIM15 HSBP1L1 COL3A1 SLC35A4 TMEM187 AP2S1 LIN7B BTBD19 MFAP3 ATP8A1 UGT8 NAA20 SMTNL2 CLPSL2 IRX3 PGF CACNA2D3 RPRM COL4A2 CRELD1 CRB1 GPC2 TOX AIF1L GJA1 TCN2 EPHX4 MUC1 KLF10 HBE1 SMIM10L2A PPP1R14A CRYBB1 TSPAN7 TOE1 IAH1 STOML3 ZNF775 P2RX3 CABP7 LMTK3 LGR4 PRRX2 EPHB3 ENPP2 CEBPZOS TSR1 PHF21B RGS10 CRYL1 MACROD1 CD58 PENK TMT1A EBF4 ACTG2 RAB33A TPM1 SLC1A6 CNTN1 SCG3 ARC SPR SYT13 PYROXD2 XKR7 NEFM IFI35 LRP5 NKX2-2 ACADS FGFR3 SLC13A4 DLK1 LAMA2 SLC35F3 AKR1C2 SNAI1 TNNI1 ROR2 LGR5 UGT2B4 NPTXR COCH SYN1 KLC2 MYO5C NEUROG1 SNAP23 WDR86 EMG1 NTN1 SHD GRAMD2B ENHO TOR1A SH3GL2 MYL5 CD164 TMBIM4 DACT1 SYN3 NEUROD4 RTN1 SAXO4 CAMK1G TESMIN SRPX ACHE FEZF1 P2RY11 THUMPD3 TPM2 KLHL41 ZNF235 RLIG1 VSX2 FN1 SPON2 DENND3 FGF19 NIFK RPS26 TMEM74 SCUBE1 PAIP2B THBS1 VRK2 LPAR2 RASD2 AARD FABP7 STK32B REEP1 ACTA1 MAB21L1 ABCC2 OPRK1 C1QL4 ANGPTL1 CDHR1 LMCD1 C2CD4C BNIP3L GAR1 TLN1 FBXW4 HOXC4 WSB1 RBM38 GABARAPL1 JAK3 SUN2 GABRA3 CA12 COBLL1 C2orf72 NFE2L3 SYTL2 ZIC4 RRS1 SCUBE2 NRSN1 APOE STMN4 SLC6A6 NUDT7 TUBB2B CAMKV DDX21 KLHDC8A RCN3 RARRES2 HOXB1 RNF220 SMPD3 SMIM14 SRD5A3 LZTS1 BMPR1B PTPN5 MYH3 GPATCH4 DUSP6 ZSWIM5 CXCL14 SNCB FGF3 STS ACTC1 ARHGAP6 CYP1B1 MARK1 NEUROG3 NDRG1 OXCT1 FGF14 CENPW ELAVL4 FRMD3 NUDT14 KCNS3 SAMD15 CAMSAP3 RRP12 CPNE5 PRSS56 ECHDC1 GKAP1 BMP5 MXI1 KCNN1 GATA2 BEND4 ELAVL3 TIMM8B SLC16A14 FAM174B ETV4 RCOR2 LPAR4 NDUFA9 UBXN8 SEZ6L2 SPAG4 DRAXIN PTPRZ1 SHC2 TFAP2B EIF2B1 PTBP2 CD99 SLC2A3 SLC66A3 NOP10 MGMT OLIG3 ARPC5L SMOC2 CXCR4 LGI4 TMEM169 CACNA2D1 PTGES PDZD4 DOC2A UBQLN2 ATL3 C6orf120 GRM2 IAPP LBH PCBP3 LMO3 MAPK12 CGNL1 FOXP2 NHLH2 STMN2 PCDH1 CDH11 BCAM RTTN CHRDL1 MPG GREB1 DACH2 NTNG2 GPC3 CDYL2 TMEM190 CDH15 RUNDC3B TRPM4 GJA9 GPRC5C CLVS1 MYL9 NCAN ALK PDIA2 GRM8 BEND5 COL18A1 TUBA1C SERPINA5 WNT7A LEF1 C11orf52 IFI44L NEUROD1 TUBB8 RAB11FIP4 AGT COL26A1 ADGRE5 TGFBR2 PRKAR1B VTA1 BEX2 DHRS7C ATP1A2 SLFN12 EPHX2 WASF1 CARMIL3 DOK5 L1CAM CPNE8 CAMK2N1 TFPI POMP HSD17B14 UFD1 CYBA ZNF516 CNTFR KCNJ4 EPDR1 CYP26A1 KIF19 IFITM2 SLC35G1 NQO1 ASPHD1 OLFM2 FST ZIC5 LFNG PNMA3 TAFA4 DPH2

Column: mmc11.xlsx-Fig_5A-gene_name
Genes (1221): PDCD2 PARM1 FUT9 RARS1 HES4 GBX2 NEUROD4 CNTFR MARK1 DKK1 LMTK3 KCNH8 TET1 TOR1AIP2 CILP2 MAB21L1 KLF9 SMPX EYA4 NEUROG3 UQCRHL CRELD1 PGBD2 UQCRQ FAM181A TGFBR3 TMEM74 TMEM121 SUN2 NTN1 PLCD1 NSG1 CAMKV ZNF385D DIAPH2 SPAG6 IDI2 TCERG1L GATA5 GTF3C6 EBF4 TPPP TMEM176B EPHB3 KIF21B NOG DOCK6 GPATCH4 SOCS2 TMEM132C MEPCE UAP1L1 ARHGAP15 TOX SST MFAP4 E2F4 POU3F4 TUBB4A HOXC4 SYT10 DUSP15 EEF1A2 LGALS3 CCDC152 UTP20 TRIM71 TESMIN ZCCHC24 PAX6 ANKRD37 GSX1 ATP8B3 NRG3 CAVIN1 LEMD1 NETO1 MSH5 CD55 BCAS3 HOMER3 KCNA6 STOX2 LEF1 RAMP1 LITAF COL3A1 FST TMEM132E S100A11 RDM1 TMBIM4 XKR7 FAM163B PFDN6 AXIN2 ELFN1 RCOR2 SCN3B SYTL5 PRTG PTPN5 ZNF516 TOX2 CYBA GNG11 OLIG2 STK32B MAPT SCRN2 ANG SLC13A4 CASKIN1 DBP GRM2 SATB1 MFSD1 VMA12 MCAM EPHX4 HERC3 GRIK3 AARD S100A10 SYTL2 ISLR2 ANKRD6 CDK18 LRTM1 IRF8 OLIG3 OPRK1 NR3C1 FEZF2 AKR1C1 IFITM3 RAB33A LANCL2 NFIB UFD1 PHACTR3 SLC66A3 PALM ZIC3 PRSS23 GAA TMT1A FRZB CD24 MROH1 HAPLN3 RTN1 DOK5 TPM1 COX6B2 NKX3-2 CDKN2C FBN3 ARC KCNAB2 MBNL3 FBXL16 ZNF775 PTRH2 LSAMP ZIC2 GDF10 ARHGDIG FTSJ3 LFNG TP53I3 RIMBP2 PRKG1 UQCRH FRMD3 TUBB2B MCCC2 CDYL2 IL13RA2 LIN7B GABRG3 NR6A1 PLAAT4 RELN DYNLT3 PTF1A FGGY PHYHIP RAB11FIP4 TPRA1 CRACR2B FOXN4 NRG1 COG8 PELI2 TOM1L1 RPS26 ARHGAP6 CHCHD2 FAS SOX13 ANGPTL1 FGF10 ZNF44 BNIP3L ATL3 NUDT14 GPR176 REEP1 UTP14A SHOX2 GBE1 IGFBP7 OSBPL11 TNNT2 HDAC5 TRIL SLIRP OCIAD2 LMO3 IFT140 DPM2 COL4A2 BCKDHA OTX2 ARHGAP45 MTG1 TMEM35B KHDRBS3 LHX5 TIMM10B PTPRN CYP39A1 TRPM4 PIPOX CLIP3 SCUBE2 TGFBR2 DPYSL4 GKAP1 NFE2L3 LRIG3 IGFBP5 CXCL14 CACNG7 PPP1R17 TNNC2 SLC30A6 ANXA1 MYL4 ADAMTS2 ARRDC4 BBOX1 STC2 SRD5A3 GATA2 RIMS3 SH3GL2 SLCO3A1 MYL9 DBX2 HHIP PRODH FEN1 LIMK1 LPAR1 NUAK1 UBL7 HSD17B8 SLCO4A1 GRM8 MYL5 SLC7A3 EBF3 UGT8 FGF3 C4B_2 BEX2 CDH11 AMOT MET SYN1 CALB1 RRP12 HACD4 MYOG PLAT BRINP3 NEFL GRIK5 FN1 RENBP PSMB1 PDZD4 GRIN2D RNF157 S100B NUDT7 MYCL KDM4B GNAL NELL1 AMD1 BCL11A P2RX3 CDH20 PRPH BAG2 PTPRZ1 ATP1B2 CXXC4 DHRS7C PDE10A PDE4C IQSEC2 PCSK9 FUS NRXN3 PEG10 CFB TRIM25 HRH1 ACTA1 SLC44A2 TENT5B ARFIP2 TLN1 ATCAY PDCD4 KLHL13 ZNHIT2 SLC1A3 ENHO MFAP3 RHOU ALK MAGEB2 TCN2 CLPSL2 GAR1 PDSS1 KCNN1 KIAA1549L MYH3 IFI44L DPH2 ZFR2 EMILIN1 DCT DACT2 MAP7 STK32C PTCH1 GRAMD2B PRTFDC1 TXNDC17 SMIM14 DRAXIN FRRS1L PAIP2B SNCB GPRC5C IKBKE PRR22 UBTF AHSA1 C2CD4C ZNF239 MXI1 COL26A1 WNT2B APLN PPDPF IFI44 VTA1 ENY2 ZBTB16 EPHB6 DDIT3 PLEKHA2 MATN2 THUMPD3 CERS4 LTBP4 PIGW KCNJ6 SHISA7 VRK2 ATP1A2 KCNS3 TMEM190 AP2S1 CEBPZOS MGMT PDIA2 FAM13B LPAR2 RTN4RL2 CUL9 DLK1 DAB1 CPLX2 KCNJ4 CFAP91 CSF1 FGF14 PPP2R3B TRIP13 GLIPR1 SLC25A27 CHST2 PHF10 TRPV3 BTG1 FAM162A LRIG1 LZTS1 AIM2 FAM219A PNCK MAOA SLC8A1 ACADS TMEM51 RCN3 PCBP4 HS6ST2 NKX6-2 SCN2A TLX3 STING1 FGFBP3 FRMD4B BCAM MICB FOXR2 DPYSL2 CCM2L MMP15 PIK3IP1 METAP1D UGGT1 SHD KITLG DTX1 RBM11 ZDHHC22 SOX3 DES CACNA1H WLS SULT1C2 GDF15 SLC25A43 EFNA2 SHISA3 AIF1L ST3GAL1 IRX5 MAK16 STC1 URM1 ACTG2 VEPH1 FGF9 PACS1 L1CAM NEFM ZNF385B SP9 SAMD10 ZNF45 TPD52L1 GFRA1 WNT5A TRMT10C TMCO1 PGF ETS1 ALPK2 EFEMP2 DLL4 POU3F2 KHDRBS2 GABARAPL1 ICAM5 LGR5 DLEU7 PPFIA4 NEUROG2 HNRNPM NAA20 LTV1 JCAD POU3F3 NATD1 FGF19 TSC22D3 SH2D3C SPRN TOE1 PHLDA3 ADM5 PRRX1 ADAP1 SLC16A14 VPS37D PDPN HPS1 FOXS1 SYT9 ALDOC NGFR WDR46 NT5M CGNL1 SOX8 LGI4 GDAP1L1 IER2 GRB14 HRH3 SFPQ NEUROD1 GPC3 NFATC1 KMT5C UGT2B4 A2M ANXA2 TNC ASIC4 KLHL29 MPG TRMT6 SERPINB9 PRDM13 PWWP2B ZBTB46 NUDT10 CTHRC1 SERPINA5 EPDR1 CPNE7 ACHE CHAC1 STX3 P4HA1 PROM1 LHX4 C1QBP RIMKLA ADRA2A P3H2 SEMA3C TOMM5 PTBP2 GLMP AVEN DENND3 TMEM176A G0S2 CALCB TXNIP ADD2 COBLL1 SAMD15 ZIC5 SLC27A2 COL18A1 FOXG1 CEMP1 SYN3 PRICKLE1 KRT19 CREB3L4 DNAI1 PSME3 DACH2 TFAP2A ARHGAP8 KCNIP4 NEDD4L ICA1 SIX1 FBXW4 SEZ6L2 SPR MYT1 TUBA1C ARRDC3 STS SMIM10L2A HIP1R DBX1 FABP7 CLU RNF220 NPTXR CD164 ART5 DPP7 STMN2 KLC2 TMEM54 DNER ACTC1 PPM1J SLC38A12 DENND1C BRPF3 IRX1 WNT5B SCUBE1 CCDC61 SLC34A2 PON2 VAMP8 IAPP PMM2 LYPLA2 SPOCK3 ABCC2 LIPG UBQLN2 SALL3 JAK3 EDA SMOC2 GALNT3 NOP16 MAGEL2 RAB26 MMRN1 PUM3 ZNF536 CADM3 GTF2A1L GABRA3 RRP15 DOC2A HSPH1 P2RY11 CPLX1 CLRN1 FBXO17 TRMT13 UQCC5 MAPK12 SRRM4 TFAP2B ZNRF3 CD99 PHF21B ACTA2 DUSP9 TRMT9B ALG8 CMTM7 ENPP2 ZNF229 EFNA3 NKX6-1 PLCH2 ZIC4 LIN7A SLC2A1 RASD1 MAST1 VSX1 BCL2L11 MYO1D MED31 BEND5 CRYBB1 S1PR1 SNAI1 OSMR LYPD1 MSRA TRNP1 WNK2 NAP1L2 UPP1 DACT1 FZD2 RARRES2 GPD2 SNAP23 FOXJ1 CPNE8 LMAN1 PRSS56 TEAD3 PCDH1 PCDHB5 AQP3 CELF5 PRKAR1B BHLHE22 BMP5 KRT18 DMRTA1 SUPT4H1 HBE1 GNG2 MACROD1 TUBB8 ETV5 PPP1R14A CYP26A1 PHYHIPL COCH CACNA2D1 KREMEN2 IPO4 SHC2 TMEM45A AP1M2 CAMKK1 TSHZ2 NTRK2 RASD2 PITPNM1 BCLAF1 SMPD3 METTL24 NCOA5 SPAG4 EXOSC3 PCBP3 TSPAN7 ASCL2 F11R IGLON5 RAB38 SLC35G1 CFI DMAC1 NAV3 FAIM FZD6 BCAS4 CRABP1 PCDH17 RGS7 SPON2 TMEM59L NFIA FGFR4 MMP11 P4HA2 AKR1C2 TWIST1 ST6GAL2 HLA-A TRIM48 PROX1 RBM38 JPH3 PRDM8 POLR1G AGT RNF135 GPC2 PCDH19 NCBP2 LMCD1 NKX2-2 PHACTR1 GRIA3 CDH15 EPO ALDH1A2 TRABD2B FOXB1 CARTPT NOTCH1 TAGLN IFITM1 SCG3 GREB1 LHX2 CA12 MT1G FBLN1 OLFM2 FGFR3 PAPSS2 TNNI1 REC8 ZSWIM5 MYO5C H2BC12 LLPH PCSK2 TP53I11 ISLR PAK1IP1 DDX21 ETV4 MYBL1 WNT7A VSTM2A HSPA8 DHRS3 SLC35F3 VWCE SLC38A5 COMMD5 SEMA3F PIEZO1 SHQ1 BMPR1B PYROXD2 COL9A1 MAPK11 SLC35A4 DUSP6 SPOCK1 SLC16A3 PPFIA3 CDON CACNA1I PCDH7 ENO2 FCGRT ATP8A1 SLFN12 PRSS35 PLP2 SLC27A3 LRRC4 ST18 KLHL41 HOXA4 MAT2A LPAR4 SPNS2 PAPLN C1QTNF4 MUC1 GJB7 CBFA2T3 CCNA1 RRS1 LRRC10B PLEKHH1 PNMA3 KLF10 WASF1 HSPG2 TMEM187 CHCHD6 TPM2 HOXB1 SP5 SALL1 RAB3C LRRTM1 RNF43 SLC1A6 SYT4 SULT4A1 SDHD LBH HS3ST3B1 FAM174B HES5 SAXO4 RPL22L1 COBL PFKFB4 THSD7B PCOLCE MUSTN1 IGDCC3 SLC2A3 IKZF1 CPAMD8 SPPL2A NTNG2 EVA1A RPRM TFAP2C LRRC17 MEGF10 FOXD1 WDR86 RELL2 SLC25A53 TNNI3 ATP13A1 BCAN SMIM15 OLFML3 CRYL1 NCAN JAG2 ARID5A RIPK1 HPCA SKAP2 LRATD1 RGS10 CACNA2D3 TGFBI TFPI CDK2AP1 PSMC4 TIMM8B ZNF883 VEGFA TMEM179 MYL1 APOE IAH1 TRAPPC6A EPHX2 KRT8 CD82 SLC7A2 GAD1 TRABD2A TLCD1 CBR1 PAK5 LRP5 CDHR1 DKKL1 LMO1 DAAM1 PANX2 RTL1 ZDHHC15 TMEM132B HES1 FZD7 DLGAP3 FUCA2 CLDN5 DYM DCX VWA1 FEZF1 IFI35 RNF152 GPS2 TLCD3B HELZ2 SEC11C TMTC2 PENK CNTN1 GRK3 PIEZO2 IGSF9B KIF26A CCDC33 FAM131B GALNT10 FXYD7 TEX261 CABP7 ZNF235 RBM3 HOXB4 FAM181B SEMA6B NALF1 RPF2 ADI1 POLR1B ITPA NT5DC2 B4GALNT1 CENPW C1QL4 CLVS1 TH TMEM35A NEUROG1 GADD45B KDM3A NUP62CL LY6G5B THBS1 TAC1 SALL4 SEMA7A NQO1 RGMA NGEF YBX2 TFB2M CRB1 TAF13 NDUFA9 LGR4 IFITM2 DACT3 MYL11 RAMAC POMP OXCT1 MMP17 PMEL SORCS3 VSX2 WIPF3 EXOSC4 ADARB2 SHF KATNAL2 RASSF7 ARK2C CTTNBP2 HBQ1 RRP36 NRSN1 THBS2 H1-4 TMEM130 SHC3 ADAMTSL4 FAM32A LDAF1 LOXL3 HSD17B14 ATP1A3 PLCD4 MARVELD1 PRRT4 FZD9 CELF4 CAV1 BTBD19 TAFA4 WDR73 NOP10 PTGES BIRC7 GJA1 SRSF6 MRPS21 ECHDC1 APOL4 KIF26B FAM120B RAB3A ACSS1 IL1R1 ARPC5L EMG1 PIH1D1 MYCN CD58 DLGAP1 NHLH2 SPON1 TNNT3 PCK2 AK4 CARMIL3 KNDC1 EFHD1 ADCY7 PLP1 ZIC1 NIP7 ITGB4 ASPHD1 BEND4 POPDC1 GALNT9 PHYH CYP1B1 ADGRE5 OR51E2 ZNF485 CDC6 UBXN8 PLPPR3 NTF3 GBX1 MAFB CASTOR1 ROR1 PPP1R27 GFRA2 PDLIM3 PYCR1 MTSS1 SEL1L3 GP1BB BNIP3 ROR2 ACBD4 TAB2 RGS5 ETF1 ZNF717 SYT13 SNCG SLC6A6 MTTP MYBPC1 KCNF1 EIF2B1 CCDC169 SLC16A10 H1-10 STOML3 DECR1 CDKN2D ZNF544 HEPH CHRDL1 SDHAF4 TSR1 NIFK SAT1 SHISA6 NTM NDNF LDHA NECAP2 TAFA5 SYT7 RUNDC3B IRX3 SP8 NALF2 ACKR3 SFT2D1 GNAO1 IER5L TOR1A PRRX2 DRD2 CAMK1G HSBP1L1 RIPOR2 PDK1 PGBD5 TNS2 LTBP1 TSPAN13 INSR PLEKHA4 STMN4 ICAM1 SYNGR3 DTX4 TMEM169 NDRG1 NSG2 NOL6 WNT7B PHOX2B CRYBA4 FOXP2 FN3K FBXO2 GPSM1 CXCR4 CPNE5 GOSR2 ASTN2 MANBA WSB1 MEIS3 SYT1 MNMIP1 CHRD KCNQ2 BEX5 ELAVL4 CAMSAP3 CD44 PLA2G4A HRC GAB2 RTTN ELAVL3 SRPX BMP8A SMTNL2 BARX1 GIPR BAALC PAX7 ANO5 WWTR1 KIF17 CCN2 PRMT8 GJA9 CCDC80 ZMPSTE24 LAMA2 NRXN1 DNAJC6 EGFL7 CAMK2N1 PLXND1 KIF19 AMH TESK2 KLHDC8A ADSS1 PAPPA KCNB2 RHBDF1 SHC1 ASNS ZNF551 SOX4 AGRN ASMTL EBNA1BP2

Column: mmc12.xlsx-Fig_S5B-ensembl_ID
Genes (56): WNT10B CLDN6 PPP1R17 WNT3A NGEF CYBA DUSP6 SLC38A5 PYGM RPRM RTL8A WNT1 PDE4C ETV4 NEUROD1 SYT2 BST2 FEZF2 PDK1 CYP1B1 FAM162A COL3A1 TUSC1 DDN CDH11 CARTPT TXNIP TMEM45A BNIP3 ARRDC3 CA9 KLF10 MNMIP1 EGFLAM SEMA3F OTX2 HES7 CDH6 VEGFA ACTG2 MAFB AK4 MBNL3 ETV5 EYA2 ARRDC4 SLC16A3 THSD7B PFKFB4 SPAG4 FN1 FHIT MSX2 NRN1 FEZF1 EGLN3

Column: mmc12.xlsx-Fig_S5B-gene_name
Genes (57): KLF10 CDH6 NRN1 MAFB WNT1 NEUROD1 COL3A1 CYBA FHIT AK4 RTL8A PFKFB4 EGLN3 ARRDC4 ETV4 SPAG4 DUSP6 EGFLAM FEZF1 SLC38A5 WNT3A TMEM45A HES7 CARTPT ETV5 CLDN6 MNMIP1 BST2 FEZF2 PDK1 MBNL3 VEGFA CYP1B1 CA9 FAM162A WNT10B MSX2 PPP1R17 SLC16A3 NGEF SEMA3F BNIP3 SYT2 ACTG2 THSD7B PDE4C ARRDC3 DDN TUSC1 PPP1R27 RPRM FN1 EYA2 PYGM OTX2 TXNIP CDH11
